Paper: PMC11284213
Gene lists read by software from the paper's tables and supplementary files (Rummagene). Names were converted to human gene symbols, whatever the organism studied; row order is not kept.

Column: 41698_2024_Article_631.nxml-Table_1-Gene_altered
Genes (5): EZH2 MTOR NF1 RAD21 TP53
